Source: Rummagene, which extracts columns of genes from supplementary tables. Genes are given as human symbols even where the study used another organism, and not in the table's order.

Genes (13): HOXB4 RUNX2 TAF9 AHR LHX2 PAIP2 NFIX RARA ZEB2 GAPDH AHRR PROX1 IRF2
Column: 13567_2019_Article_640.nxml--Gene_name
Caption: DNA binding or RNA polymerase II transcription factor activity and transcriptional activator activity (Table **4**)  Top 5 down-regulated SDE genes associated with the transcription regulator activity in virus-infected cellsFCa6NF1ATFCP2L1SMAD3ATXN7L312AHRTAF9ATOH8CARF18LHX2TBX3LMO2

Genes (11): CARF LHX2 NFIX ATOH8 LMO2 TAF9 AHR SMAD3 ATXN7L3 TFCP2L1 TBX3
Column: 13567_2019_Article_640.nxml--Time_hpi

Paper: PMC6425612
